Paper: PMC3270433
Source: Rummagene, which extracts columns of genes from supplementary tables. Genes are given as human symbols even where the study used another organism, and not in the table's order.

Column: JBB2012-575471.nxml--Surface_antigens
Caption: markers (EpCAM and CD49f), which decreased up to null expression after the first passage (**Table 2**)  hAMSCs membrane marker expressionMedian %CD45CD34CD133CD13CD44CD73CD90CD29CD105CD166CD49fEpCAMCD31CD146
Genes (12): ALCAM, ANPEP, CD34, CD44, ITGA6, ITGB1, MCAM, NT5E, PECAM1, PROM1, PTPRC, THY1
